Paper: PMC7835376 (part 4 of 6)
Gene lists read by software from the paper's tables and supplementary files (Rummagene). Names were converted to human gene symbols, whatever the organism studied; row order is not kept.

Column: 41467_2020_20765_MOESM6_ESM.xlsx-OA_K4me1_2_only-Ontology
Caption: species using comparisons of RELA ChIP-seq and ATAC-seq data from mouse and cow (Fig. **3**)  Supplementary Data 3
Genes (1444): RASGEF1B, EGLN1, LEMD1, PABIR2, GRWD1, AOPEP, CNOT12, KIAA1549L, TGFBI, GPD1L, BNIP2, ANKRD30A, FOXC1, ALDH1A1, HPCAL1, TMEM242, FAM20C, NPIPB11, PTPN2, FN1, FUBP3, CLIP2, SLC5A9, SAMD11, RGS21, KCNIP4, RAI1, LIF, ATP2B1, POMC, VEZF1, SMAP1, MED15, COMMD7, CBS, PARD3B, BBS12, GTF2IRD2, ZNF180, NNMT, IRF8, MAPK11, EHD1, GRHL2, TCF7L2, ETNPPL, EGFL7, CCNK, RORA, CSNK1G3, MTA3, PLCXD3, TTLL4, PTPN14, ZNF81, STIM1, FMC1-LUC7L2, TNFAIP3, SNAI1, VAV1, ATXN1, CELF3, NCS1, NAALADL2, S1PR3, RNF114, GALNT4, PKNOX1, GCH1, TUFT1, CPO, TNFRSF19, PKNOX2, ZSCAN30, DYNC2H1, AKNA, ZFPM1, RXFP1, ABLIM3, RNF24, AFAP1L2, TAX1BP1, ASS1, ZNF469, HS3ST3B1, DNAH12, RAPGEF2, IGSF23, IL10RA, SH2D2A, NIPSNAP1, DLGAP2, TCIM, MAN1A1, XYLT1, STEAP1B, TMCO2, CASQ2, CNGB1, SPATA13, DPEP1, FMOD, IL3RA, PCDH1, PLAUR, ANAPC13, DDIAS, ADD3, FBXO6, FABP2, POPDC2, TEC, MCCC1, AOX1, LRRC34, DNAH5, TTC8, TMCO5A, IFIT1B, MAFB, PLIN5, LRGUK, ESYT1, SLC22A11, RGS7BP, COL5A1, CROCC2, TLN2, PTPRK, UBE3B, DPM2, STK17A, SETD7, SCUBE1, TRARG1, NDUFAF6, PPM1K, TEKT3, CCNL1, CHST2, NOTCH2, IMPG1, FRMD4B, LMAN1, GIPC2, PRKAA1, MMP19, LYZL1, GPR34, CRISPLD2, SLC9A9, ROBO1, NOLC1, NEDD4L, DIRAS3, TNFSF14, MID2, ARK2C, DNAH17, QKI, MGST2, ADAM30, HAND1, NBPF3, GABBR2, STIM2, SEMA6D, ARFGEF2, ATP6V1C1, CDK5R1, SAMD4A, CLDN10, BMP2K, DAG1, UBC, RUNX1T1, SLC45A4, CRADD, MRPL4, TACR1, ADHFE1, RAB6B, TDRD10, LRFN2, WASHC4, TBC1D2B, RBPJ, SMOX, YTHDF3, UBE2E1, RALGAPA2, EPB41L3, PTPRG, PENK, TIAM2, PLA1A, MED9, BPNT2, SLC35B3, SELENOP, KCMF1, PLXNC1, TMEM186, SCLY, CACNA1E, DNAJB8, HECW1, HNMT, SETD4, MAS1L, SPRTN, MMAA, MMADHC, SFT2D2, MAML3, ZNF77, CD99L2, SLC10A7, CACNA1C, BRD3, ARHGEF3, RPA3, SPTBN1, NDUFB4, CPNE5, MMP13, TRERF1, B3GAT2, GRAMD1C, IQGAP1, TMEM26, GFPT1, BRF2, ADAMTS1, MTMR1, REV3L, ZFAT, ADGRE1, NOTCH1, ICE2, WHRN, NAV2, SLC25A13, IL22RA1, CNGA3, SMIM20, RIPK1, OAZ2, SLC24A3, PRKD1, CLDN20, ITGA9, CERS4, RMND1, CYRIB, B4GALT6, CDH5, SRC, GCNT2, ABLIM1, FAM184A, REL, AFM, ULK2, TP53INP1, SPATA33, EFR3A, BLID, HSF2BP, KMT2C, SLC18A1, ARHGAP24, P3H2, SLF1, APOL6, SARDH, CXCL8, LYN, TBX19, BSN, USP25, NFATC2, NBPF20, HSF2, PACSIN3, ZBED3, OR2V2, KCTD20, TMEM132A, CSF2RA, ARID5B, F2RL3, ASTN2, TSPO, PSMC6, EGFR, HRH4, NBPF1, RELL1, TSPYL6, DACH1, RBMS3, TNXB, MORC4, RBMS1, STMND1, IL1R1, CEP164, PUS1, CAPZA2, HIPK2, ADAM20, SLC22A15, OAT, CYB5R2, SGK1, TMEM74, MBOAT2, NR3C1, PDE8B, NBPF15, KITLG, FOXG1, ANXA1, TAF8, IL2, E2F1, VPREB3, CMTM8, CUBN, ATP9A, IGFBP3, TADA2B, FOXB1, SLCO4A1, TP53BP2, CNOT10, ATOH8, CD55, PALLD, PDZD8, RASSF8, C11orf87, SLC15A3, GPR21, PARD3, ASCC1, TSC22D1, HLA-DOB, MRGPRX2, EPM2AIP1, SUN1, EXOC8, ADRA1A, BPY2, MYO1D, ELMO1, AMIGO1, ELOVL6, TBC1D7, DTNB, RAB35, SMAD3, POU6F1, NOMO3, CYP2A7, CECR2, ESPL1, MB, STK38L, WDR11, SNX18, TGFBR2, HIPK3, ECHDC3, SCD5, CDC6, KIFC3, RFPL4B, CP, NICN1, A4GALT, INPP4B, ISYNA1, ENTREP2, MYO1B, N4BP1, VAV2, SLX4IP, SLC60A2, PC, SOCS1, GLG1, PIWIL4, ZBED6, KCNH6, ST8SIA4, NR2F1, ESR1, GBP6, CCDC6, GPC1, HES7, SNX27, TBCC, RASA4B, ZNF92, NECTIN4, ATAD2B, MAML2, PCSK1, KIRREL3, NCK2, PDE4D, TLE6, CLEC3B, MAD2L2, MRTFB, NFKBIZ, C4BPA, ATP1A1, IL6ST, GLS, AMOTL2, ALDH1L1, ESM1, BASP1, JARID2, LIPC, USP35, NNAT, CD320, MYO10, NYX, OTP, PLPP3, OTX1, MED6, NABP1, FIGNL1, FCHSD2, PPP2R5A, KCNA6, GPR68, FNIP2, ZBTB24, CYP19A1, SMAD6, JAK1, ITPR1, UBE2V1, DTNA, RGS1, DYRK1A, PLK2, VIM, RNF180, MAT2B, RBM7, SMAD2, DENND2B, HAS2, MAP1LC3B2, SEMA7A, DEPDC1, IDO2, C10orf90, LAPTM5, CDC42BPB, PRKCD, CALHM3, LAMP1, KIDINS220, GRIN2D, TMEM273, CDH20, AHR, BCAT1, FKTN, PLXNA4, WDR36, MTCL1, TSPAN18, PRMT3, ALOX5AP, MTERF1, RFTN2, MAP3K19, ERCC4, PIK3R1, GLCCI1, AP4E1, ANKRD1, SDC3, DPY19L1, WLS, CTIF, CLN8, MAP1LC3B, KAT6B, GUCA1A, OTOS, TFCP2, ABAT, SLC27A1, GPR176, SAXO6, RPUSD2, CLEC2L, RAB44, S1PR2, BCDIN3D, FRMD3, CRYBB3, CCDC80, C1QTNF9, FZD6, LOX, RASEF, ATP6V1A, CDH18, IMMP2L, TBL2, OLIG3, SUSD1, RARA, BHLHA9, IFFO2, MXI1, TIPARP, EGFLAM, IL37, COL16A1, MAPK10, APPL2, MAP3K1, LHFPL7, PLEKHG3, SPOCK2, SHH, CCDC182, SFRP1, MAP3K10, LSM6, GRIK3, PLEKHA6, TLL1, KCNA1, TMC1, LECT2, EFNB1, SCAMP4, CBY1, OXCT1, AK4, CEP170B, FBXO32, MEDAG, MRPS10, CETP, SLA, GAA, RAB17, IL1R2, FOXD4L1, SIAH1, MLANA, HNRNPD, ANK3, SEC61G, RASL10A, DBX1, DICER1, SLC4A1, MED30, TBL1XR1, TRIM32, SPRED1, NAIF1, ZNF474, NAB1, BBX, AP1B1, UBE2E2, LYPD1, FAM174A, TBC1D19, CYCS, CDK1, MTHFD2L, PHF19, FEZF2, ACYP2, MYOM1, RAVER2, SRD5A3, GPR141, NDFIP2, SHISA3, ARHGAP21, TNS4, PLCL1, DHX58, HOXA3, ODC1, DUSP29, RBM22, PLD4, CD109, LDB1, PWP1, MPDZ, KIF1C, LRP12, PLA2R1, LIMD1, SCARB1, TMX3, LAT, TSPAN9, KANK4, GSC, SLC22A4, UBTF, TMEM268, TRAF1, PREX1, IGSF3, KANK1, CAPZA1, KIF1B, FBXO22, LPL, KCNG3, PRKCE, WASHC3, CSN3, CD82, SEMA3G, HOXA4, KCNJ6, NDP, ZNF24, SLC22A16, AMPD3, GNLY, KLLN, EEFSEC, LMO4, PRELP, TMEM236, EEF2, ADA2, FANCC, RASSF6, DKK2, CFAP20, TSLP, ALDH3A1, HLA-DQB2, CLDN1, TFAP2A, CXCR3, GLTP, RFWD3, PRKCA, WSCD1, ADGB, ETV7, ETAA1, FLYWCH1, POU5F2, PNMA5, TBC1D2, ADRM1, HBP1, MCCC2, ARHGAP29, STRBP, GPATCH2L, TRANK1, CDK6, VTI1A, VKORC1L1, SAMD3, MINPP1, RNF152, RUNX1, PSORS1C2, MED27, ANKMY1, ADGRL1, GLI3, PODXL, GRAP, FLVCR2, IL31RA, PJA1, CD2AP, NKPD1, HSPA9, KDR, ZHX2, SH3RF2, CRTC3, INHBA, EIF3H, NRXN3, RABL2A, TRIB2, RNF25, ST8SIA2, NR2C2, CCDC40, ZBTB18, HOOK1, SYPL2, GADD45B, GNG7, CACNG5, BCOR, CAMK1D, CADPS, PLCL2, RAPGEF4, RET, WASF3, TRUB1, GOLT1A, ZCCHC14, NBPF6, ZSCAN9, ACVR2B, ABTB3, CHST15, AXIN2, DGLUCY, LRRC8B, CEP83, GPR83, VANGL1, KIF2A, NAGK, APLNR, OVCH1, ABCC4, KIF20B, LCORL, CYYR1, RBMY1J, PRCC, TMPRSS4, SOCS4, DUSP6, ESRRB, CDCP1, ARHGAP26, MAD1L1, CCDC88C, WDFY4, ACKR3, MDFIC, PFN2, EDN2, GPR39, CEP76, GGACT, TRIM68, LY75-CD302, AFF4, ASB13, ELOVL3, CSF3R, KCNG2, SLC52A1, ADSS2, NPIPB13, BIRC3, TNFSF15, LARP1, LGALS3, ABHD17C, MSI2, TESC, ARID1B, RANBP6, ABCG2, ATG16L2, SAMD9, SLC30A5, DRGX, L3MBTL3, HTR7, TMTC2, NTM, CDYL, IGFBP7, ZNF385D, GMDS, FOXP2, ZBTB7C, BRD7, TRAF2, LIG3, RNLS, RCC1L, BTG3, MOB4, UNC5B, TBC1D10A, COBL, HPS6, BZW1, MYBL1, OPCML, DUOXA2, MAGI3, OCM, ANKRD26, CDK19, VOPP1, CKAP5, ABTB2, MMD, AGO2, ADCY5, PRRX1, SLCO3A1, ASAP1, LEAP2, FEZ1, ICOS, ELFN1, SPOCK1, SH3RF3, NUFIP1, SGO1, TANK, EFNA5, NEURL1B, COBLL1, DPYSL2, COL27A1, EIF1AX, PLPP4, CEP170, PTGFR, EGF, ANKRD49, ZKSCAN8, BLVRA, STXBP5, ZMAT4, TTR, MTMR2, ZNF133, UBR4, RBM33, RCN3, KCNA3, DDIT4, ITGA6, PLB1, GSTA4, MEX3B, CIB2, HNRNPC, TVP23C, CLNK, SH2B2, RAB3C, SHISAL1, NOL7, QTGAL, NECAP2, MIPEP, ARFGAP3, ZNF518B, H6PD, CHRAC1, ATG2A, KCNA2, FXYD6, CYB561D1, CCNQ, PCDH9, DUSP1, YME1L1, PCGF5, PTGER3, NOBOX, FLI1, LRTM2, TPK1, ABI1, ANO1, PSME4, DNMT3A, SPRY2, HENMT1, PGD, XK, SPR, FBXO21, ORM1, ARHGEF16, ZNF697, CHCHD10, CCN4, MEGF6, LRIG2, NRG4, FRMD4A, PDE10A, CTDP1, NKX6-1, DUSP7, MYPN, EMX2, IL6R, CCDC85C, MICALL2, WDFY2, CBR4, COPS8, HSD3B1, EPAS1, DOCK4, LMOD3, ZNF609, SMPD3, PPIF, SREBF1, DZIP1L, YAP1, CKAP2, TTC27, DOCK1, RAB30, ZFP90, MRPS23, CYP27A1, CHCHD6, IFNE, TM4SF18, LRG1, KLHL3, ITGB4, SOX5, FZD1, ZC3H12C, IGFBP4, CARMIL2, CSGALNACT2, NLGN1, AFAP1L1, NF2, HACD2, CLXN, NLRP1, ZFP62, IL17RD, CYP2B6, ATP2B3, PDGFA, LSAMP, POLE4, TRPS1, NFKB1, CHRNA1, TRIQK, ERRFI1, ANTXR1, KCNMB2, ZNF684, RLF, ADM, GPR107, PLXNA1, LAMP3, YWHAQ, ADCY9, GTF2IRD1, UNC5CL, RRM2, AK9, ZDHHC7, TRIM25, CCBE1, TMBIM6, MKI67, SLC61A1, AGXT, GLYATL2, FOXP1, CTH, DDC, TMEM131, ZNF184, NFIB, FGF3, BHLHE41, GLUD1, DTL, MOB2, ULK1, PDLIM3, PTGES, RIPPLY1, PAPSS1, ANXA3, GRK5, MFSD2A, SLC39A11, RPL29, OR5AU1, LEP, SPOPL, PLD5, ADIPOR2, PLEKHS1, ALDH1L2, PATJ, TSC22D2, TRPV4, SPTB, AZIN1, NTAQ1, SLC24A5, KCNJ15, IRGC, LIFR, UST, PTGER4, SLC30A9, SLAIN2, SRGAP3, GLYATL1, SMAD7, CCZ1, FOXE1, XYLB, MYOZ3, B3GALNT1, CHST3, MARK4, CD58, GATA5, SSTR4, POPDC1, TRIM8, COL25A1, SVIL, EPB41L5, CUX1, WNT2B, CUL4A, CCL23, LTB4R2, MET, GRB14, GHR, OR13A1, NEK6, HIVEP3, GNG2, NXPE3, DUOXA1, BDP1, BATF, MREG, SLC5A10, VPS13B, TNS1, SNX13, ARNT2, MGAT1, CTDSPL, RPS20, FTO, TBCA, BMPER, FRMD6, EOMES, DYNC1LI1, TAL2, LHX2, PRDX3, FGGY, KIF5B, LARS2, EPHA4, PPP1CC, PAX3, FBXL7, DGKE, RGS10, ABHD17A, NDUFV2, PGAP1, IL1B, CENPF, TBC1D5, DTNBP1, SHC3, ELL, MCTP1, ECRG4, COX10, JCAD, ALPK2, OSBPL3, RRP7A, FARS2, OSBPL2, LRP4, DYNC1I1, SIK1, CCDC3, MYH10, DSCAML1, NQO2, TMC3, GCN1, CFAP298, KIF3C, TMX1, SNAI2, GAP43, HGD, XPA, MED13L, PTPRE, ECI2, RPS6KA3, FXYD2, NCOR2, FAT4, TBC1D14, MCUR1, C2CD4B, ANKRD44, PHACTR2, ADAM10, GNPAT, CIITA, TRIO, ANKRA2, RHOBTB2, UGCG, POU5F1, PDLIM4, FOXA2, UXT, CCNT2, NMD3, MYL6B, PRPF18, GAB2, SORBS2, EHBP1, NGEF, SYT12, ARHGAP22, CEP120, PFKL, RNF144B, VRK2, EPGN, CLDN18, SS18, IRX3, TNS3, SYT16, USP24, XRN2, CDK8, ST3GAL4, RFFL, CCDC70, DMC1, RAP1B, MAP4K4, ME2, EGR1, DDI1, SPAM1, HAS1, ZNF827, ZNF782, SLC4A7, NDEL1, ITPR2, CACHD1, LAX1, ABCD3, LRFN4, JAZF1, NTRK3, RSU1, HADHA, CDK12, FMO3, WDR41, EVPL, FOXR1, RGS12, MRGPRX1, RND3, MATN4, PDK1, NFAM1, PSAPL1, SLC29A3, GPR20, CDH11, CUL2, SIPA1L2, FANCL, SLC35A5, THBS1, NRN1, GALK1, PIN4, CREBBP, C14orf180, EXT1, SORL1, NFRKB, MMP15, THEMIS, RAB33B, PRKN, LMTK1, PPP1CB, KLRG2, ZNF750, EFHC2, HTT, HTATIP2, MED21, ASXL1, TRHR, ARL3, TMPO, CWC27, RIMS3, ZNF385C, PLEKHA5, TMEM150C, PHACTR1, ADCY7, DISC1, INTS1, COX6C, RANBP9, NTNG2, ZNF780A, RPL27A, PRICKLE1, HNRNPA1L2, GBE1, BTF3, SULT1A3, OSM, PARD6B, COX4I1, EXOC4, CHN1, PPA2, RIN2, FCGRT, GPT2, LANCL3, DHRS12, TENM3, SLIT2, SKOR2, RPL7L1, KLF12, RXRA, PDE5A, WNT3A, AGAP6, TTLL12, MR1, PRTFDC1, MCEE, ADAMTS20, NPSR1, H2BC13, GALNT11, CYTH1, NCALD, IL21, ARAP3, SOX9, TMEM144, ADAMTS6, ZCWPW2, TKT, ATP5MC3, PTP4A3, ACSF3, ST3GAL1, ARHGAP30, SORD, CHST14, TRIM7, ABR, CDK18, COA1, PSMA5, PDSS1, CPAMD8, WNT9A, ZNF185, RHOD, EPHB2, BAALC, NT5M, KRT79, TMEM185B, KLF7, CILK1, GJA1, GDI2, RIPK2, LARS1, RRM1, HYAL4, TMEM45B, BHLHE40, TMSB10, DRAM1, C1D, RNF144A, CRACR2A, DMRT1, PGK1, FOXN3, SLC45A1, RGS9, TRIM69, CXCL6, CBLB, DEGS1, TET2, IFIT3, LTBP1, ZNF521, MAPRE2, SYNJ1, PTPN1, PARVG, FAM3D, DNAJA2, ALPL, TMTC1, CTNNA1, FKBP4, ELL2, LTV1, TM4SF4, FGD5, PRMT8, PCCA, ARID3B, NEUROD2, EMX1, LOXHD1, EPC1, SPATA6, BBS9, TJP1, UBD, TAF1B, SDC4, EPYC, TRAPPC4, RHO, DUSP8, RAD18, AGR3, PRKAR2B, OR4F16, JAG1, P2RX1, SERPIND1, AEBP2, LPIN1, MOSPD1, SEC62, GRB10, SLC39A8, SLCO2A1, ATOH7, ASB14, DAP, ELAC1, GFOD1, KDM1A, MVK, DCTD, KLF15, RAB10, PAPOLG, ERG, ACTBL2, POLR2J, CXADR, TNP1, EXOC3L4, SSPN, KCNMA1, ALCAM, LIN28B, BNC2, IL15, DBH, KCNJ1, MARCKS, MTAP, PGAM4, DNAAF5, ZMIZ1, MLXIPL, ST8SIA6, MMP3, ZBTB14, RAPGEF5, CDH15, TNFRSF10B, HLA-C, DCLRE1A, SLC41A2, NPS, HTR1B, LPIN2, ZFPM2, PRRX2, SNORC, TMEM100, SLC2A12

Column: 41467_2020_20765_MOESM6_ESM.xlsx-OA_poised-Ontology
Caption: species using comparisons of RELA ChIP-seq and ATAC-seq data from mouse and cow (Fig. **3**)  Supplementary Data 3
Genes (469): HNRNPLL, THEM5, KCNA1, COL12A1, MCIDAS, TCF7L2, VDAC1, DCTN1, TNFAIP2, KCNQ3, GATA4, LRRC7, ADCYAP1R1, PKNOX2, RPS6KC1, QPRT, MVB12B, SEC23B, MAP3K9, TRMU, MCUR1, TIGD6, MMP9, NDST3, MYH11, RALA, RAB6B, EDN2, ZP3, ARL8A, GHRHR, DHX15, GLI1, LBX1, DMRTA1, FRY, ALDH1B1, L3MBTL4, RORC, RALGPS2, RNFT1, DEPDC5, SMAP2, CCDC167, IYD, C2orf81, CLDN14, FGFR3, CDKN2B, WNT1, DAPL1, UMODL1, PPP1R12A, AHI1, GPR37L1, CYP1B1, CRLF3, MEX3D, NKX2-5, SP3, PROK2, IGFBP7, YTHDC2, IFNL3, UPB1, PCSK6, PDCD1, KCNQ4, LRFN5, HOXA11, NPNT, PLCB4, CELSR1, TSPAN11, PPARGC1A, RMND1, ZNF521, JAZF1, NOTUM, ZAP70, ANKRD26, DUOX2, PROKR1, VDR, SRL, KCNA5, RSPH1, SCUBE3, CREB5, GBX2, MAS1, TNFRSF9, DLX2, C17orf75, IL22RA1, RBMS1, EPHB3, FBXO31, FGF18, PRSS12, BLM, ZNF516, GDNF, TESK1, UACA, IQSEC3, SLC6A12, SLC35D3, AQP5, GUCY2D, TEX35, CDYL, SNRPA1, HS6ST1, S1PR3, EIF5, TAAR1, LYZL1, KCND3, BCL9L, ZNF664, BIRC7, PTGES, RFX4, PDGFRA, PKP4, ACOT4, SELENOV, COL8A2, PROKR2, SERPINE3, HMGA2, GRK3, DTNBP1, SGSH, NPHS1, ATL2, POLR3B, FOXD4L3, HYAL4, ZNF385C, ACHE, RCSD1, NEURL1, MRM1, OXT, SIRPA, ADNP2, CFAP95, EDNRB, CBX4, NRIP2, ANO1, SULF2, ENPEP, RAB11FIP2, CHSY1, DLGAP4, GINS2, NUAK2, GALNT9, FOXL1, ARHGAP25, CITED4, SLC25A4, TEP1, VAPA, KCNH4, CHRD, LHX1, UBASH3A, HBS1L, ACAA2, PTPN5, PLEKHG1, POU2AF1, STAU2, SCUBE2, MYADML2, SLC35F6, HRH4, SLC9A2, CATSPERZ, LBH, TSPAN18, SLC22A16, OTOGL, ADCY9, MRGPRF, AGAP1, TMEM86A, DLX1, NGFR, DUOXA2, DRD4, CSF1R, CTTNBP2NL, KCNN2, LCLAT1, SMAD2, ST3GAL5, MPZL1, P2RX2, KCNK2, PRR5, BDNF, CHRND, GLI2, CARD14, TSN, CSNK2A3, ASS1, HIC2, SSC4D, RBM17, MTHFSD, RNF187, BANF2, ARID5A, WNT3A, PODXL, DNAJB5, CPNE5, ACBD3, RIPK3, DRC8, MSRB3, TANK, FRMD4B, WNT11, TBL2, DCLK1, SYNE1, ARF1, RRAD, CPXM2, VASH2, OLA1, RASGEF1A, NCAPH, NT5M, EGFL7, VASH1, ZBTB40, NIFK, HABP2, MS4A10, MGME1, BTG4, RMI1, KIF26B, B4GALNT2, MITF, CTSD, EMILIN2, IL20RA, KREMEN2, UPK1A, DLL1, MYO10, RETREG1, CDK19, MDGA1, SIMC1, ATP2A3, FAHD2A, TRIM9, EVC, PRLHR, BRCA2, GNG4, H3-3A, SPATA32, ENTPD2, LINGO1, CDX1, TLE3, YWHAH, TMCO5A, NPFFR1, EYA4, PSMG1, CD8A, GNG7, UBE2L3, SLC29A3, NOTCH1, SHB, MRGPRD, MED9, TUT4, LIPG, ALOX15B, EIF2D, IGF2R, POLR1A, ZBTB21, ARHGAP9, SYT8, MYOM3, FGF3, MFSD6L, SIM2, APCDD1, TPM4, HRH3, ADCY4, TRAPPC9, SNRPD3, CDK13, RBM33, CDON, MAB21L1, B3GALNT2, EGR3, RPL32, ETS2, ZNF236, SIRPG, CRMP1, TCP11, AATF, HAS1, WNT4, PLCB1, BPNT2, RHBDL3, MYLIP, LMBR1, EPS8L2, HELT, FAM110B, ECI2, RREB1, MIEF1, CDKN1C, MUC8, GPX7, SMIM23, WNT10B, IQSEC1, SPRED1, ACKR1, TMCC2, OR10H4, MAPKAPK2, DYRK3, RDH10, FBXW11, VNN1, FAM170A, RNF220, LDHD, RNASEH2B, CA4, SLC6A7, HSPB7, SH3PXD2A, IKZF3, CHMP1B, SLC28A3, GSX2, TCF7, ITGA1, PREX1, TSPAN1, PITX2, CD72, LY86, PIN4, NFATC1, PGM5, MYB, MYH10, RASSF5, MS4A15, HDAC7, PEBP4, ZFP1, TRIM43, MLXIPL, SLCO2A1, CACUL1, C10orf105, MMP25, NANOS1, ZBTB17, TBC1D2B, CYP2F1, TMEM200B, C17orf78, PCSK1, DHX58, CYP2S1, SELENOS, GREM1, CXCR3, DDX11, GNAL, POU4F1, FURIN, NOM1, RHOU, ARHGAP27, GADD45B, NRG1, CTDP1, PBX3, IGF2BP1, MGAT3, GRIN2C, COL9A2, FOXF1, ZZEF1, PYGL, TP53I11, ZBTB7C, PPA1, RMDN2, KCNQ1, CDS2, PLK5, PTPN7, SHISAL1, FXYD4, SP9, KIRREL2, ESR1, GXYLT2, UPK2, GALNT18, MEIS2, PARD6G, TACC3, ZBTB32, TLX1, RNF182, ARFIP1, BIN3, SPAM1, ELF3, FANCL, RAB44, CACNB4, HIVEP3, OR2W1, ABI1, B3GNT7, CHRAC1, TRIM2, PLXNA4, RPUSD4, THOC3, BAMBI, ZNF311, ZPBP2, OSGEP, FEZ1, PCNX1, TMEM131, ESRRB, NCOR2, PFKFB3, SPN, SHH, RYBP, TFCP2L1, GSE1, KCNK3

Column: 41467_2020_20765_MOESM6_ESM.xlsx-OA_repressed-Unnamed_0
Caption: species using comparisons of RELA ChIP-seq and ATAC-seq data from mouse and cow (Fig. **3**)  Supplementary Data 3
Genes (309): MMRN2, HHIPL1, FGF20, SLC25A33, NAMPT, GPBP1, PIK3CG, MYO1E, KIDINS220, ASB8, SIKE1, TCF3, PIGC, EMID1, CXCL10, LPP, HCK, TRIM2, SLC7A1, RAP2B, ARHGEF26, AKAP13, RPS24, GUCY1A2, ATP2C1, TRAPPC11, CHST2, SIRPG, PTGFR, PALLD, CBR4, FXYD4, DMRTA1, AZIN1, UBD, BET1, DAPL1, ZNF365, MTUS2, PIAS1, KLF6, CCDC184, BMPR1A, PROK1, ZNF521, CCM2L, FGF23, ABCC4, TENM4, PSAPL1, BDP1, NFATC4, ETV3L, RRAS2, ID2, KCNA10, DENND2D, CXCR1, KAZN, VASH2, RBM43, ACP3, ADO, TLR5, SORCS2, MATN2, CAPN2, PAX5, CDH5, PLXNA4, NKX2-3, GABRP, GTF2H2, DHRS12, NRG2, FAM163A, LY86, SMAD1, PPIF, AK4, MSH2, TDRD5, SHB, TBC1D31, FBXO32, MMP2, FAR1, NCR2, KIF21B, PIM1, SOBP, KLHL38, DDX11, MGAT5, B3GALT2, SPSB1, IRX3, MEIG1, MYOZ3, SGPP2, RYBP, ONECUT3, TSNARE1, FLVCR1, SLC39A10, FAM107A, MAP3K7, C11orf58, CEP70, RXFP2, HSD17B4, CAMK1G, RAB28, GYPC, ZMIZ1, KCNIP4, KCNK12, SUCO, TMEM119, ETFDH, LRP12, STT3B, GADL1, ARHGEF11, ZNF217, SEZ6, ADGRB1, SINHCAF, RHBDD3, GINS3, AASDHPPT, CAMK2A, CHD7, PHF12, PKP4, CAPN8, FEZ1, ATP2B1, GOT1, CA8, DRAM2, NAT10, PAMR1, ACTBL2, MFAP5, GPR25, ARFIP1, LAMB3, CCDC70, GIPC2, SDCBP, MAN1A2, CALML5, WNT10A, AICDA, PEBP4, CTAGE1, STOX2, KCNIP1, RXFP1, SHROOM3, IFIT1B, SCOC, PIN4, PITRM1, MRPL3, MOCS1, ANO1, HBS1L, REEP3, CLVS1, PDE4D, MYB, RREB1, ZFPM2, UNC5B, TUBB2B, RASGEF1A, PROK2, BIN1, DAZL, SCML4, ARF3, FAM3D, HSPB7, CYP7A1, OPA1, SPOCK1, PRSS54, UBE2E2, CDKN2B, SLC6A7, NARS2, U2SURP, GMDS, CXCR3, CYP46A1, SIRPA, BACH2, ADAMDEC1, CNOT6L, HES1, WNT10B, ZBTB17, GADD45G, NKX3-2, SLCO3A1, PDE8A, RAB3C, OTUD4, CSNK1A1, RUNX1, EGR3, PKNOX2, LAD1, ATP6V1C1, LIPC, ZIC1, RFTN1, TARDBP, CDK5R2, SS18, JAK1, RND3, TMEM51, BCAS1, AQP9, BCL6, TP53AIP1, ADAM7, TRPC7, NES, DCLK1, TUBB2A, MYLK4, ABTB2, CLDN10, ZCCHC7, PCBD1, AHI1, ARHGAP5, MELK, IRX6, MSR1, VDAC1, GRHPR, RBBP8, FTO, FRY, TMEM163, LAPTM4B, PODXL, AKAP6, UBR4, PLEKHA7, MAML3, NYNRIN, NET1, GNAO1, FGF3, GALNT9, AMFR, IL17B, CRABP2, IFIT3, NCAPD2, SNN, SKOR1, ASB13, LPIN1, CASZ1, CASD1, HSD3B2, CALML3, ESYT3, SUSD4, FGF6, PPFIA1, HAO2, MUC8, CXCL13, TCF7, TNFAIP8, VAMP1, TEKT1, ALDH1B1, TNRC6C, ZHX1, SETD4, OLAH, ALOX12, SYCP1, WWC1, FOXP4, CDH11, COL1A2, PSD2, LRFN2, GDAP2, FADD, SELPLG, LITAF, SV2B, FJX1, TANC1, MATN1, IFFO2, GCNT3, TRIB2

Column: 41467_2020_20765_MOESM6_ESM.xlsx-OA_latent_no_marks-Ontology
Caption: species using comparisons of RELA ChIP-seq and ATAC-seq data from mouse and cow (Fig. **3**)  Supplementary Data 3
Genes (969): FAM20B, ENPP6, POC1A, MAP3K4, COL27A1, PIK3CB, ANXA2, STK33, DMD, TOP3A, LAMA3, ZNF366, LIG4, BOD1, MAP1LC3B2, EDRF1, MSGN1, SLA, LPL, AEBP2, LYPD3, MMP21, RRAGC, ANGPTL1, KLHL13, MRPL1, STK39, INTU, BBX, CPLX2, SLC18A1, APBA2, FAM114A2, LMNTD1, XYLT1, ARL4C, LMAN1, NALF1, KDM4C, IL18R1, SLC13A1, SNX29, RIMKLB, HMGN3, KLF6, PEX13, CEBPD, ICAM4, RASSF8, FOXB1, CHSY1, TMEM215, CSRNP3, SCP2D1, SCAMP1, ALDH1A3, SSR3, CLEC18B, COX17, IGDCC4, FOXN3, NDRG1, NOG, ST7, CACNA1C, KANK4, MEIS1, THOC3, UQCRB, SARAF, CPLX1, PCTP, TMTC3, DEGS1, RND3, SPATS2L, SPP2, KCNJ13, P2RY14, TCF7L2, NSF, PTCD2, CELSR1, GYG1, INCENP, NRP2, KCNA2, RAI14, VPS41, NRBF2, NAALADL2, SRGAP1, CRYL1, TMEM232, TERF1, SLC38A10, ARHGAP12, CNNM2, EMCN, NTPCR, XNDC1N, LSM6, UNC80, ELMO1, SNORC, FZD1, AFF2, U2SURP, ST6GALNAC3, PLCXD2, UBE2E2, FOXO1, LIPM, SLC22A23, SEC23A, BHMT, TAX1BP1, KCNAB1, NHS, ARRDC3, AOAH, CDH17, TVP23C, CTDSPL, EFNB2, SDK1, CCN4, NUBPL, PCDHA4, TBC1D4, ACTL8, GPR171, ATG12, KCNS3, HIVEP2, ABCC10, SQOR, SPIDR, B4GALT7, TIAM2, DTX1, ZNF608, HTR4, NEDD9, SLC36A3, TAFA1, RBM43, PTPRE, LIPC, MEMO1, ARHGAP10, ANK2, MAP4K4, MISP, FGD6, ZNF532, ICAM2, GJA1, SELE, RPE, ACSBG2, NFIB, PSMB1, ARHGAP4, ZNF750, ARSJ, DET1, BID, HADH, DKK1, CLDN14, ZNF124, ADAMTSL1, UBE2E1, MZT2A, SEMA6D, EDEM3, CYSLTR2, MPDZ, DKK2, AEN, PDE6A, SLC35B4, MYO16, UMPS, GML, GHITM, CHD9, ARHGAP8, ST6GALNAC5, SNAP47, TSPAN5, DPP7, MINDY2, NEO1, ELOVL2, MAB21L1, PPIAL4G, ANGPTL7, EGFR, CERS6, POU3F1, MMAA, CHST7, FOXA2, NALCN, GRIK3, SGMS2, MYO1B, OR52N2, DNAAF4, ZPLD1, DDX10, SMARCA5, POU5F1B, SLC14A2, TPM1, SPTLC1, WDR36, VLDLR, SLCO1B3-SLCO1B7, CNTFR, TLE3, ZNF641, CLEC14A, RPS24, SGIP1, LGALS9, KBTBD8, EML5, GRIA1, ISL2, COPS8, NAV3, SMYD3, HSBP1, ARHGAP5, TTC8, EPCAM, PHLDB2, PCNX2, AOPEP, UNC13B, METRN, AGFG2, C11orf87, MTO1, FMR1NB, TMEM170B, ASAP1, PMP22, ABHD11, NOMO1, TTLL6, NME8, RASGRP3, SLC10A7, TPRX2, SPAG9, HSPB3, AGPAT4, PBX3, FAM241A, TRPC4AP, PPP2R2A, NEK1, POU1F1, EGR2, MRC1, CES5A, CBLN1, NPC2, PLEKHD1, ALDH7A1, A2ML1, SETMAR, OR52E4, NKPD1, STARD10, ORM1, FBN1, CFAP91, HLTF, ATOH7, MBL2, MN1, MIEF2, ZEB2, NFKBIZ, XPOT, HNRNPC, SETBP1, INO80D, EPC1, ARTN, CELF1, RPS6KA2, HIPK3, TBCD, FBXO38, ADGRL4, DIAPH3, FKBP4, PAIP1, CLMP, MEGF11, CXCL1, LEAP2, ITGB1, TRIM2, ZNF318, ST3GAL3, KIF26B, RAPSN, CSTF3, MLF1, SUSD4, BFSP2, PLCB4, TAPT1, CRHR2, STAT4, SP5, LIPN, TRAPPC12, PYGO1, RPLP1, SCCPDH, ERN1, ETAA1, CPE, RPGRIP1, STK26, ETS1, SQSTM1, LMO7, ZC3H14, WNT7A, TWSG1, DUT, MVB12B, POT1, TIGD1, ARID4B, FBXW7, GPR141, OLIG3, CALM1, ZSCAN2, EBF2, ROR1, TCP11X1, EFHD1, FNDC3B, LNPK, SSPN, KLK4, FOXK1, FEZF2, LMO1, GTF2IRD1, BEX5, CNOT6, ZCCHC4, DEFB107B, SUN1, ZFR, NFATC2, SUB1, TBL1XR1, RAP2B, CACNA1H, MAP2, DGKI, CLDN20, SERPINA6, PHF8, OR4D9, TAS2R16, EXOC4, DIO2, CALHM4, PDP1, KCNA3, ACP6, MAT2B, ZBTB10, ACTL7B, FICD, ST20-MTHFS, STC2, CLCA4, EHMT1, CYRIB, ZEB1, HSF2, LANCL2, HDGFL3, GFPT2, KCNG1, PAX1, GRAMD2B, TCF21, FAM124B, NNT, BCL9, HTR1F, SYNDIG1L, ARHGEF11, LHFPL2, ARL4D, WASHC2C, PF4, GRIN2B, TMEM185B, MTPN, ETFRF1, CCBE1, SYT2, DAB2IP, C17orf78, ZMAT4, JAZF1, OR8S1, FBXL4, DMAP1, SPIN3, BRINP2, NSMCE3, SPACA5, SPARC, TRMU, BMP8A, HDC, SMIM18, FAIM, APTX, DMRTC1B, TNFRSF18, TNFAIP3, ADGRV1, LVRN, PALM, RBM34, CYP4F3, CPEB2, TGFA, ADAMTSL3, IGFBP3, WNK1, SPTSSA, SCAPER, SH3RF1, SLC39A10, BTG4, CDH5, TUBB2B, NT5C2, REPS2, DUSP4, GPHN, HAO1, ARHGEF26, MAGEH1, TMEM158, XDH, PITRM1, NEDD4L, KCTD18, SYCP2L, LYPLAL1, CKAP4, NFKB1, PTPRJ, MTERF1, OSBP, PI4K2B, ALG10B, DRAM1, CDH20, SMCO2, ZNF664, ITPR2, CABYR, TVP23A, PHF21B, GAK, SH3PXD2A, FBLN2, ENTPD1, NR3C2, KDM5B, AVPR2, PITPNC1, ADAMTS12, SLC4A7, MINDY3, SMYD4, NCOA7, CCN2, BCL2A1, MEF2C, GNRH1, COL6A3, SUMF1, PAPSS1, HOXD11, STMN4, SLC16A14, PDE4B, LEF1, NFIA, FREM3, IARS1, GRIN3B, PRSS38, HOXB13, DUSP7, STK38L, POU2AF1, SMARCA2, TIMCC, IGDCC3, GLG1, GXYLT1, NVL, SMIM23, AR, NAP1L5, ZMIZ1, PTPRG, RAB11A, HYDIN, ZXDA, DCLK1, HCN4, ERI3, SREBF2, MND1, OR13H1, RFX8, PLEKHA7, RNF144B, ZNF507, CEP112, ARHGAP15, TRHR, PATJ, C11orf58, PAQR9, ADRA1A, ARL4A, AQP9, ZHX2, NXPH2, SLC1A1, ITGA9, PPM1L, FUT8, CDH11, TLR7, PGM1, KLHL25, ALPK2, NECTIN3, AHR, FAM120B, PARN, STIM2, OPHN1, SLC9A7, RASAL1, ABHD12, TEKT3, RNASET2, HEY2, MAOA, PYGB, NEGR1, ATP11B, ITGA8, CAMK4, ATP8B1, USP6NL, UBR4, PIGC, BARX2, RREB1, CD47, SLC2A12, GBE1, DPY19L3, TPRA1, RHBDF2, MOXD1, RCBTB2, EOMES, COG6, IDH2, SLTM, ARFGAP2, NAT10, PEX5L, IFI44, STX1A, LIPG, GABPB1, IGFBP7, GLRA3, NOA1, FGF18, PPP1R37, SNX19, HS3ST3B1, CTBP2, KLK5, FGF10, ROR2, KSR1, LDB2, RNF152, AXIN2, TRIM36, FAM13A, KLF4, SGK1, DMAC1, NECAB1, MED13L, PLPP3, UACA, RFX3, PRKN, CCDC14, NDUFAF8, SOX4, HPGD, KRR1, NOBOX, SAP25, PLXNA1, USP7, DIPK2B, EGFL6, POP1, KCNN2, CCNJ, JMY, HOXD12, AK4, NR2C1, OXTR, CILP2, EPB41L5, CD40LG, LY6D, CALHM6, PUM3, TCEANC, GULP1, NRSN1, KALRN, DEFB108B, PRLR, KCTD12, MID1, OR56A3, B9D1, SAXO1, SERPINE2, QKI, KCNMB2, TRAPPC8, ARHGEF6, KIF21A, TGFB2, ATIC, ZNF827, CSTPP1, EFNB1, C1QTNF8, LRGUK, ARL15, SERPINF1, ZNF337, SLC9C2, STXBP5, KCTD9, KRAS, PRDX6, G3BP1, TTLL11, RSRC1, ZNF710, RBL2, TTLL10, IL18RAP, ACACA, ICAM1, MYT1L, ZFAND4, NOMO2, DNAAF5, MYH7B, ARGLU1, CDKAL1, AASDHPPT, OR4B1, LRRK1, FAM180A, FRK, TM2D1, MEIS2, LCA5, CLCN4, MYPN, MMRN1, NLGN1, PEAR1, ATP5MC2, TMX1, CALHM5, SPTBN1, TM6SF1, ANLN, TMPRSS5, TLN2, E2F7, EXOSC10, ARHGEF10L, PLCB1, SLC7A11, ITGAM, NRXN3, CSF3R, TARS1, MACF1, C1QTNF3, WNT3, DBI, ABTB2, CPPED1, TMEM45B, SULT2A1, GRAMD1B, STRIP2, RAP1GDS1, ENY2, HLA-DQA1, MAN2A1, PSTPIP2, ADCK1, BMP2, LRATD2, MICAL3, DEFB107A, FTH1, GPR39, C1D, RPS6KA5, NUF2, FRAS1, RNF220, BIRC2, TXK, EPHA4, WDR18, FN1, FHIT, GBP5, KCNB2, PPP1R9A, SH3TC2, SCN2A, CLCA1, CASK, MYO3B, PRL, LTBP1, EGLN3, RBPMS, P3H2, PON1, ALDH8A1, IFFO2, WSCD1, PTH2R, NPIPA1, CMKLR1, ADRB2, BCL2L13, SUCLG2, DMRTC1, EPN2, B3GALNT1, STXBP6, TRIP12, DNM3, GTF2I, VTI1A, PLEKHA5, AIG1, MKI67, AGXT2, DNAJC6, SEC16B, PTN, IRS2, REL, DNAJC3, PPARGC1B, EML6, SIM2, MPRIP, KRTAP5-11, ASB7, NAV2, DAOA, PBX4, TPD52, RGS5, UBQLN2, FANCC, FAXC, EEPD1, CALCOCO1, TP63, PLA2G4A, NF1, NOL11, HOXD13, ADGB, EPG5, GUCY1A2, PJA1, HUWE1, SNCA, CCDC134, MYL12B, PIP4P2, GRIN2A, CES1, ATP5MC3, OMG, ADAMTS5, E2F3, DDIT4L, NUAK1, ITGAX, SELL, PSMG1, WNT2, CYP4F22, MANBA, TMEM123, TMEM108, SCLT1, DHX8, MTMR2, PROP1, PLD6, ZNF423, ZNF407, RNF125, VAC14, TLL1, GM2A, ACTG1, SPOPL, TMTC4, KITLG, RALBP1, AHCYL2, SLC39A9, TFPI, NOCT, PLPP6, GDF6, MYCN, AHCTF1, TRAT1, AMPH, AIPL1, FTHL17, ADAMTS9, HLA-DRB1, LY86, SLIT2, PDZRN4, MRTFB, CDCP1, ATG5, MALT1, CBLB, NCOR2, CFAP418, FRMD6, NME1, PCARE, TMEM47, PIGK, TGIF1, PCDH7, CELF2, HEATR1, EVX2, GUCA1C, RUSC2, RHOU, TSEN15, HTR1B, PTBP1, UGGT2, QTMAN, GNPTAB, CAB39, DRD2, ARAP1, SP100, ENHO, ACAA2, METTL13, MAML2, GATB, PTGR3, BMAL2, SNX13, EEF1A1, CACNA1B, EYA4, MRNIP, CALM2, GJB6, RFX2, SERPINA1, ZNF496, NIPAL2, ATF7IP, TEX101, IL1R2, DBX1, NFIL3, AFF4, TEC, HOXD10, TPK1, ZNF630, STEAP3, GHSR, TTC14, SFRP1, NEURL1, PABPC1L2B, RAD18, POTED, SLC24A3, HS3ST1, DDX1, RAD52, CAMK2D, IRF2, AANAT, WDR43, PHLDA1, ETS2, DERL1, AKAP13, TLR8, TLR5

Column: 41467_2020_20765_MOESM6_ESM.xlsx-Preserved_-_Mode_CA-Ontology
Caption: species using comparisons of RELA ChIP-seq and ATAC-seq data from mouse and cow (Fig. **3**)  Supplementary Data 3
Genes (171): CRP, TMEM160, GNRH2, FNBP1, PLK2, MPND, FLNB, RASGRP3, BCL2L1, CSNK2A1, SYT7, IL15RA, MUC4, IL6ST, KLF2, TBL1XR1, PCLO, CD7, GZF1, GALNT4, HSPG2, PLTP, CKAP4, LDLRAD2, CD34, FEZ2, RAB27B, ZMIZ1, ARFGAP3, PPIF, LYVE1, FBLN2, POLR3B, RBM24, NDST2, ITPKB, SELENON, AP1M1, SPRY2, LGALS2, MAP3K9, OLFM3, PLEC, PER1, TNRC6C, ACTBL2, ARHGEF3, FAM9C, PKHD1L1, PPP1R37, HOXA1, CYYR1, PDGFA, ATP13A2, TCF4, IRAG1, BBC3, TNS4, LINGO1, THAP12, PTTG2, DUSP23, PRKAR1B, ZC3H4, ARHGEF2, RGS3, SLMAP, ERG, GCH1, EFNB1, PLXNA2, EPHB4, CLDN4, PTMS, NAPB, TNFSF10, EXTL2, HSPB9, ZYX, CLCN4, PACSIN3, RNF114, GHSR, HMG20A, NUAK1, FOXL2, COX4I2, STAT5B, TMEM185B, SPINT2, WNT11, REEP3, PGM2L1, LZTS2, ABHD12, COL1A1, LHFPL4, A4GALT, GSE1, WNT7A, STARD8, EPHA1, NAPRT, P4HA3, FZD9, TCF15, CRIM1, LRBA, CDH23, GSDMD, RXFP4, GRK5, ITGA3, CDC42EP1, DLX3, TMEM270, CLDN34, PIK3CB, PIEZO1, ARID1A, SAE1, ENG, EPPK1, SH3GL1, TMEM92, AUNIP, BBX, PSAP, THUMPD3, NKPD1, KCNJ15, DYSF, DAGLA, ELN, PCIF1, CSNK1D, ZNF618, ADAMTS1, MFAP2, UBB, IGFBP4, CD81, SEMA3E, CCDC66, S1PR1, SAMD4A, PCNX1, TMSB4X, BMP6, PTPRA, SERPINH1, SLC12A9, KLF3, EBAG9, KIAA0513, USP20, VCAM1, TNK2, STUM, ZNF638, PREX2, APP, TRPM5, LTBP1, DUSP6, TRPV2, EPB41L5, MSX1, FAM13B, APPL2, MAP3K1

Column: 41467_2020_20765_MOESM6_ESM.xlsx-Preserved_-_Mode_OA-Ontology
Caption: species using comparisons of RELA ChIP-seq and ATAC-seq data from mouse and cow (Fig. **3**)  Supplementary Data 3
Genes (262): ARRDC3, RASSF5, TNFAIP3, TBC1D10A, MAP7D3, ECE1, ANKRD1, TMCC2, COQ5, EGR2, GPR88, A4GALT, CSF2RB, BASP1, RAPGEF5, ETV6, MANBA, TYK2, PC, KRR1, EGR3, OR4B1, ARL8B, PDE4B, MECOM, SERAC1, ADORA2A, RASGEF1A, TCN2, C1QTNF9, ZAR1, DLL4, DYRK3, BCL9L, REL, MVP, CCDC88C, NFATC3, FGF3, ZNF236, HHIPL2, KLF3, NCOA2, UPK2, LRP8, CYLD, NR2C1, HIVEP3, VCAM1, FMNL3, XPOT, DNAH17, NOTCH1, ICOSLG, GNAQ, ADGRV1, DUSP10, C1QTNF1, DNASE1L3, SMAD2, FLNB, EDN2, TNFRSF9, DEPDC4, MEF2C, KLF9, ARID5A, FRMD4A, NRBF2, MAP3K7, ZBTB38, ZNF516, IL17B, PDLIM3, KANK2, SMOX, LMTK2, ZC3H7B, MORC4, SOX4, GPR68, DIPK2B, KLF4, CDCA7L, SH3TC1, RAB11FIP3, P2RY2, VPS53, SRSF3, MED14, FGD6, MTMR2, DRAP1, SLC45A4, XYLT1, PDGFB, OLIG3, UPB1, CYRIB, CCDC85C, RBMS1, PCGF5, CRYBB3, CDAN1, ATXN3L, ACVRL1, NFKB1, SLC22A5, CDC37, CDK17, TLR10, ITGA9, SLC35E4, RBM48, USP24, CACNA1A, VPS13A, OLIG1, CCNK, P2RY6, GOT1, NCOA1, IL1A, TET3, BCL2L14, EFNA4-EFNA3, RIMS1, NOMO3, STARD9, RFLNB, MAPKAPK2, TTLL12, IKBKE, AGAP1, FOSL1, BHLHA15, IL1B, KCNH4, DYNC1I1, SGIP1, CCL2, NUAK2, RGS6, PELI1, SORBS2, ASAP1, RNF24, CDK5RAP3, NR3C1, CEACAM16, CDNF, SPATA13, CYB561D1, FOXP1, CITED2, ACVR1B, WDR45B, CTIF, KRABD4, PTPRJ, CSNK1A1, IFNAR2, ADAM15, NKX2-3, CCL7, CYB5R3, AMIGO1, PRPF40B, BHLHE40, PPP1R15B, MAST4, RAP1GDS1, SPC24, PIK3C2B, PEX13, ZFP36L2, CENPO, PHLDA1, FAM9C, CYTH1, CD180, GPR20, PPP1R9B, TRAF2, FXYD4, ZBTB7C, RPL3, RPS13, CACNB3, CHAC1, CLCA4, IER2, TANK, BACH2, MAGOH, SYNJ2, PLPP3, RIPPLY1, ARHGEF2, GNA14, PERP, EGFL7, HAAO, NBPF3, PIK3C2A, COPZ2, IRF1, BCL3, SH3BP4, ADGRG4, ACTRT3, PDK4, NR2F1, PRL, DYNLL1, USP9X, MAML2, LRFN4, TSPO, CDK6, MAPK11, SMC5, CSF1, NEDD1, LGALSL, ARHGAP26, RASA2, SRGAP1, OGFRL1, DGUOK, DPF3, PEBP4, MMP9, NCAPH, PRDM14, GADD45A, COL4A6, ZFP36L1, TGIF1, SMAD7, ESRP2, CLCA1, GATD3, FRYL, ANO1, CFB, AHCYL1, CTDSPL, MED27, TRPM3, PDK2, NCF4, DLL1, RAPGEF1, ABCC3, TSPAN5, ANKRD40, RANGAP1, ATG4A, LHFPL7, SCYL2, CDKN1A
